Paper: PMC4823046
Source: Rummagene, which extracts columns of genes from supplementary tables. Genes are given as human symbols even where the study used another organism, and not in the table's order.

Column: oncotarget-07-2433.nxml--Gene
Caption: of these genes may play a role in the process of malignant transformation (Table **3B**)  The biological function of differentially expressed genes in the BRCA1 silenced cells and in vivo in BRCA carriers [ref 32]CHI3L1MUC21KLK1ANXA8MUC15TGFβ
Genes (5): ANXA8, CHI3L1, KLK1, MUC15, MUC21
